Paper: PMC2519092
Gene lists read by software from the paper's tables and supplementary files (Rummagene). Names were converted to human gene symbols, whatever the organism studied; row order is not kept.

Column: 1471-2164-9-374-S2.xls-Sheet1-Gene_Symbol
Caption: The 6-h L. plantarum challenge significantly modulated the expression of 4**2**  Additional file 2Genes study 2. Genes regulated by a 6-h exposure time to L. plantarum WCFS1. 424 Gene reporters were differentially expressed by the intervention; 383 genes were upregulated and 41 gene reporters were downregulated by L. plantarum WCFS1  Click here for file
Genes (361): AADAC, ABCD3, ABHD3, ACADM, ACADVL, ACO2, ACOX1, ACTG1, ACTR3, ADI1, AFF1, AGR2, AKAP9, AKR1C3, AKR7A2, ALDH1A1, ALDH3A2, ALDOA, ALPI, ANXA13, ANXA2, APOA1, APOBEC1, AQP3, ARF4, ARHGDIA, ARPC3, ASAH1, ATP1B1, ATP1B3, ATP5F1B, ATP5F1C, ATP5F1E, ATP5PB, AZIN1, BAG6, BLCAP, BTG1, C1orf115, CAMK2N1, CAPZA2, CARD10, CASK, CBR1, CCNG1, CCT8, CD24, CD2AP, CD36, CD74, CDH17, CDHR5, CDIPT, CDK5RAP3, CDS1, CDX1, CERS2, CFDP1, CIDEB, CIDEC, CISD1, CLTA, CMPK1, COX4I1, COX5B, COX6A1, COX7C, CPS1, CSRP1, CST3, CTBP1, CTBP2, CTSB, CXADR, CYB5A, CYB5R3, CYCS, CYP2C18, CYP2J2, CYP3A4, CYP3A5, CYP3A7, DEFA5, DEFA6, DLD, DRG1, DST, DTX4, DUSP1, DYNC1I2, DYNLL1, ECH1, ECHDC2, ECHS1, EFCAB14, EFNA1, EIF1, EIF3H, EIF3L, EIF4A1, EIF4EBP2, EIF4G2, EIF5, EIF6, ENPP2, EPAS1, EPB41L3, EPHX1, EPOR, EPS8L3, ESD, EXT1, EZR, F2RL1, FABP1, FAM13A, FDFT1, FTH1, FUCA1, GABARAP, GALNT6, GAPDH, GATM, GCNT3, GGT1, GLS, GNB1, GPRC5A, GPX4, GRN, GSDME, GSTM2, GSTO1, GTSE1, H3-3A, H3-3B, HACD2, HADH, HBA1, HBA2, HDLBP, HEPH, HIGD1A, HINT1, HLA-A, HLA-B, HLA-C, HLA-DMA, HLA-DMB, HLA-DPA1, HLA-DRB1, HLA-E, HMGN4, HMOX1, HNRNPDL, HNRNPH1, HNRNPU, HSP90B1, HTATIP2, HUWE1, ID1, IDH1, IFI30, IL32, IRS2, ITGA6, JOSD1, JUND, JUP, KIF5B, KLF4, KLHDC2, KRT19, KRT20, KTN1, LAMTOR5, LDHA, LPIN2, MAF, MAPK1IP1L, MAPK3, MATR3, MCUR1, ME1, MEP1A, MEP1B, MGST3, MIF, MINK1, MPP1, MTTP, MUC13, MVP, NCKAP1, NDRG1, NDUFS2, NDUFS3, NELL2, NHERF1, NKTR, NOMO2, NOP10, NPC1L1, NPM1, NQO1, NR0B2, NR3C1, NRIP1, OAT, OAZ1, OPTN, OTC, OXA1L, P2RX4, PACSIN2, PAFAH1B1, PCBP2, PDCD10, PDCD6IP, PEBP1, PFKP, PFN1, PGAM1, PGK1, PGRMC1, PHB2, PIP5K1B, PLA2G2A, PLEKHB2, PLIN2, PLOD2, PLOD3, PLPP1, PLPP3, PLXNB2, POR, PPM1A, PPP1CC, PPP1R11, PPP1R14D, PPP2CB, PRPF40A, PRR15L, PRSS2, PSMB1, PSMB2, PTBP1, PTP4A2, PTPRH, PTTG1IP, RAB17, RAB8A, RAC1, RAP1A, RAP1B, REG3A, RETSAT, RHOA, RNF128, RPL11, RPL5, RPS10, RPS15, RPS16, RPS20, RPS21, RPS4Y1, RRAGC, RRBP1, RSRP1, RTN4, S100A6, SAT1, SDHB, SDHC, SEC24A, SECTM1, SEL1L, SELENOP, SEPHS2, SERBP1, SERINC1, SERPINA1, SERPINB1, SKP1, SLC15A1, SLC25A3, SLC35E1, SLC3A1, SNAP23, SNX3, SORD, SPATS2L, SPON1, SPTBN1, SQSTM1, SRRM2, SRSF4, SSR2, SSR4, SST, SSX2IP, ST14, STAU1, STK24, SUB1, SUCLG2, SULT1A1, SULT2A1, TCF7L2, TDP2, TENT5A, TFPI, TGOLN2, TIMM8B, TJP2, TM4SF20, TMBIM1, TMEM164, TOB1, TOP1, TPD52, TPM1, TPP1, TPT1, TRAK1, TRAPPC4, TRMT5, TSC22D1, TSPAN13, TSPAN3, TUBA1B, TXNRD1, UBA52, UBC, UBE2D3, UBE4A, UBR4, UGCG, UGP2, UQCR10, UQCRB, USP9X, VAMP3, VAPA, VDAC1, VDAC2, VDR, VEGFA, VPS35, WIPF2, WSB2, XPNPEP1, YME1L1, YWHAB, YWHAQ, YWHAZ, YY1, ZC3H15, ZFP36, ZNF160

Column: 1471-2164-9-374-S1.xls-Sheet1-Gene_Symbol
Caption: 669 gene reporters; 225 genes upregulated and 444 gene reporters downregulated (see Additional file **1**)  Additional file 1Genes study 1. Genes regulated by a 1-h exposure time to L. plantarum WCFS1. 669 Gene reporters were differentially expressed by the intervention; 225 genes were upregulated and 444 gene reporters were downregulated by L. plantarum WCFS1  Click here for file
Genes (531): ABCB1, ABCC2, ABHD2, ABLIM1, ABTB2, ACE2, ACOX1, ACSL5, ACTR3, ACY1, ADAP1, ADD1, ADGRA2, ADM, ADNP, AGFG1, AGPAT2, AK3, AKR7A2, ALDH6A1, ALMS1, AMOTL2, ANG, ANGPTL4, ANK3, ANP32B, ANXA1, APBB2, APOB, APOL6, AQP1, ARF6, ARHGEF18, ARL8B, ARSL, ART1, ATG4B, ATP1B1, ATP2B1, ATP5MF, ATP5MJ, ATP6V0A1, BAIAP3, BAZ1B, BBC3, BCL11A, BPHL, BRD2, BTG3, C1R, C1S, C3orf18, C8G, CAB39, CAD, CALM1, CALM3, CAMKK2, CAPNS1, CASC3, CASKIN2, CAV1, CAV3, CCL11, CCL25, CCL8, CCNB1IP1, CCSER2, CD2BP2, CD36, CD79A, CD93, CDC16, CDC50A, CDK5RAP1, CDR2, CDS1, CDS2, CDV3, CEACAM1, CEACAM6, CEP170B, CERS2, CFD, CFDP1, CFLAR, CHMP2A, CIAPIN1, CIDEC, CIRBP, CLDN3, CLDN7, CLN5, CNNM3, COMMD8, COX6A1, CPD, CRIP1, CRIP2, CRK, CRY2, CSF1R, CSH2, CSNK1A1, CSNK1D, CSNK2A1, CTDSPL, CTPS2, CTSB, CTSL, CUTA, CYP3A43, CYP3A5, CYP3A7, DBT, DCAF11, DDX10, DDX3X, DEGS1, DERL1, DERL2, DHPS, DHRS7, DMPK, DMTF1, DNAJA4, DNAJC8, DOK4, DPYSL3, DROSHA, DSC2, DSTN, DUSP1, DUT, DYNLL1, DYRK2, ECH1, ECHDC2, EEF1G, EEIG1, EFCAB14, EHBP1, EHBP1L1, EHD4, EIF1, EIF1B, EIF2AK1, EIF3B, EIF3M, EIF4E2, EIF5B, ELK1, EMP1, ENTPD7, EP300, EPB41L3, EPHB2, ERBIN, ERLIN1, ESRRA, ESRRG, ESS2, EXOC1, EXT2, EZR, F2RL1, FAHD2A, FAM184A, FAM3C, FASTK, FBLN5, FBXL12, FBXL5, FKBP11, FKBP1B, FKBP9, FLNA, FLOT1, FLRT3, FLVCR2, FOS, FUCA1, FUT6, FYN, G3BP2, GABRE, GAK, GALNT1, GALNT2, GAS2L1, GFER, GJA4, GK, GLP1R, GLRX, GM2A, GNAS, GNAZ, GNG12, GOLGA7, GORASP2, GPR107, GSDME, GSS, GSTK1, GSTM3, GTF3C4, GUCA2A, H1-2, H2BC5, HACD2, HADHA, HEPH, HIF1A, HLA-DRA, HMCES, HMGN4, HNRNPA1, HNRNPA3, HNRNPDL, HNRNPL, HNRNPR, HPGD, HSD17B2, HSPA1A, HSPB1, HTATIP2, HTR4, IDE, IFITM3, IFT88, IGF2BP2, IGSF3, IKBKG, IL10RB, IL1B, IL1R1, IL22RA1, IL33R, IMP3, IMP4, IRS2, ITGB4, ITM2B, IVNS1ABP, JMJD1C, JUN, KCTD20, KDELR3, KDM2A, KDSR, KIF2A, KIF3C, KLF4, KRAS, LAD1, LAMB3, LAMP2, LANCL2, LARGE1, LGALSL, LGMN, LHFPL2, LOXL2, LRRC59, LSR, LTBP1, LYVE1, MALL, MAP1LC3B, MAP2K5, MAPK14, MAPK7, MAPKAPK3, MBOAT7, MCAM, MCF2L, MED23, MEGF9, MEIS2, MGAM, MICAL2, MMUT, MPC1, MPP2, MRPL15, MRTFB, MSRA, MST1, MTA1, MTMR3, MXI1, MYC, MYH11, MYH14, MYLK, MYOF, N4BP2L2, NACA, NANS, NAP1L1, NCKAP1, NDUFAF4, NFIB, NHERF1, NONO, NPAS2, NPC1L1, NPR1, NR1I2, NR1I3, NR3C1, NUDT2, NUDT3, NUMA1, NUP210, OCRL, OGDH, OGFR, OSBPL1A, OXA1L, P2RX4, P4HA1, P4HA2, PAMR1, PANK3, PAPSS2, PARD3, PARP6, PCBD1, PCMT1, PCNA, PDGFRB, PDLIM1, PDPK1, PEA15, PELI1, PFKP, PGM1, PGRMC1, PHYH, PIAS1, PIGC, PINK1, PITPNA, PLA2G10, PLAAT2, PLAC8, PLEC, PLOD2, PLPP3, PMM1, PMP22, POP5, POU2AF1, PPFIA1, PPFIBP2, PPIC, PPIE, PPP1CB, PPP1R10, PPP1R15A, PPP2R3A, PRKCH, PRPF40A, PRSS23, PRSS3, PSENEN, PSMC2, PSME1, PSME2, PTGDS, PTPN9, PUDP, PUM3, QPRT, RAB17, RAB29, RAB2A, RAB31, RALB, RAPGEF2, RAPGEFL1, RASIP1, RBM4, RBP1, RECQL, RERE, RETREG2, RFK, RHOD, RIN2, RNASE4, RNF125, RPL10, RPL10A, RPL13A, RPL14, RPL22, RPL23, RPL3, RPL30, RPL37A, RPL4, RPLP0, RPS14, RPS17, RPS2, RPS4X, RPS9, RRAGA, RRAS2, RREB1, RUFY1, RUNX1, S100G, SALL2, SAMHD1, SAR1A, SDF2, SEC24D, SEC31A, SELENOW, SEMA3F, SEPTIN11, SERPINA1, SERPINB1, SERPINE2, SF3A1, SF3A2, SFXN3, SGK1, SH3GL3, SKAP1, SLC10A3, SLC16A5, SLC2A5, SLC31A1, SLC31A2, SLC35C1, SLC35D1, SLC3A1, SLC6A8, SLC8A1, SMARCE1, SMOX, SND1, SNN, SNRNP27, SOS1, SOX10, SPRED2, SSRP1, ST14, ST7, STX16, SULT2A1, SYPL1, TAC3, TAPBP, TBL2, TBX3, TBXT, TCF7, TENT5A, TFPI, TGFA, TGM2, TGM5, TGOLN2, TIMM23, TINF2, TIPARP, TLCD3A, TMEM11, TMEM131, TMEM43, TMEM63A, TMEM9B, TMPRSS15, TMSB10, TNFAIP1, TNFRSF1A, TNFRSF25, TNFRSF4, TNPO1, TPT1, TRAF4, TRAK1, TRAPPC4, TRD, TRIB1, TRIM36, TRPM4, TRRAP, TSC22D1, TSC22D3, TSPYL2, TTC3, TUBB6, TXNDC9, TXNL1, UBE2A, UBE2G1, UBE2J1, UBE2L3, UBE2Q1, UBE3B, UBL3, UFL1, UNC13B, URM1, VCP, VDAC3, WNK1, WSB1, XPNPEP1, YBX1, YTHDF2, YWHAH, YWHAZ, ZBTB7A, ZDHHC14, ZDHHC6, ZDHHC7, ZFP36L2, ZMYM4, ZMYND11, ZNF274, ZNF337, ZZEF1

Column: 1471-2164-9-374.nxml--component
Caption: Several genes activating innate immune responses were upregulated after 1 h exposure (Table **3**)  Immune-related responses of human intestinal mucosal cells to L. plantarum WCFS1IL-1IL-1RIFCFD (adipsin)C1RC1SC8GCD74CD93HLA-A *HLA-CHLA-EHLA-GHLA-DMAHLA-DMBHLA-DPA1HLA-DRAHLA-DRB1
Genes (14): C1R, C1S, C8G, CD74, CD93, HLA-C, HLA-DMA, HLA-DMB, HLA-DPA1, HLA-DRA, HLA-DRB1, HLA-E, HLA-G, IL1B
